Paper: PMC8474551
Source: Rummagene, which extracts columns of genes from supplementary tables. Genes are given as human symbols even where the study used another organism, and not in the table's order.

Column: main.nxml--Unnamed_0
Caption: age, or treatment, age and sex (p ​> ​0.05) for markers of gastrointestinal integrity (**Table 2**)  Treatment effect of MIA-ACE on gastrointestinal barrier integrity and inflammationPND 50GeneTJP1MaleTJP2CLDN4OCLNIL6IL1BTNF
Genes (7): CLDN4, IL1B, IL6, OCLN, TJP1, TJP2, TNF
